Paper: PMC7778729
Gene lists read by software from the paper's tables and supplementary files (Rummagene). Names were converted to human gene symbols, whatever the organism studied; row order is not kept.

Column: 11356_2020_Article_11676.nxml--Unnamed_0; 11356_2020_Article_11676.nxml--Enablers
Caption: numbers by using step 2 as explained in F-DEMATEL methodology is given in Table **9**  Normalised direct relational matrix based on an aggregate rating of expertsC1C2C3C4C5C6C7C8C9C10C11C12C13C14
Genes (9): C12orf57, C2, C3, C4A, C5, C6, C7, C9, SUPT20H
